Paper: PMC8792153
Gene lists read by software from the paper's tables and supplementary files (Rummagene). Names were converted to human gene symbols, whatever the organism studied; row order is not kept.

Column: NIHMS1728207-supplement-Table_S5.xlsx-Table_S5_Novel_Signals_p_1e-10-Gene
Caption: only performed replication analyses for APOB (n=186) and LPA (n=1,599) associated variants in WHI (**Table S5**)
Genes (7): CD36, LPA, PCSK9, HBB, GGT1, G6PD, PIEZO1
